Paper: PMC5737197
Source: Rummagene, which extracts columns of genes from supplementary tables. Genes are given as human symbols even where the study used another organism, and not in the table's order.

Column: bax077_supp_table_s1.xlsx-Supplementary_Table_S1-Title
Caption: KEGG (24), PharmaGKB (25), HumanCYC (26), Reactome (27) and Small Molecule Pathway Database (28) (**Supplementary Table S1**)  Click here for additional data file
Genes (871): ADRB2, GSTM1, CD34, KLF5, SOD3, CD86, STAT3, PTGS1, MSR1, DRD1, GGT5, PGR, TLR4, BCL2A1, TGFBR1, PRTN3, PARP1, KLF2, CYP2D6, IL33R, KCNJ5, PPARD, PLXNA2, SULT1A1, MYC, SPP1, DHX40, SAA1, OLR1, APOC1, BGLAP, TNC, RGS1, GPX1, PROM1, TNFRSF1A, NRG1, CACNA1A, PPARGC1A, ADH1C, ADAM8, AREG, ATP7B, SERPINB2, SCARB1, NR4A2, CXCR2, SEMA3F, SLC2A9, F11R, ADIPOR1, CPA2, KIT, AGTR2, SELENOS, IRS1, CNDP1, MMP3, IL5, TGFB2, CDH13, LAMP2, CYP2C9, APLNR, ITGB2, FASN, PLAU, SCN1B, FUT3, MT-CO2, CYP2J2, LRPAP1, GCK, SDC4, CASP4, CASP10, PON3, NPPA, GUCY1A2, CKM, STK38, KCNE1, CD36, AQP9, NECTIN2, APC, ADD1, EDNRB, PER1, TNNI2, ADRA2C, RETN, TNNT1, PSAP, GTF3A, CXCR4, AQP5, NOS3, MTR, IGFBP3, CFHR3, PLTP, MLXIPL, SLC2A4, GCKR, ARFGAP1, LTA4H, HSPB1, FADS2, OAZ1, CPB2, EMD, PROS1, CLEC16A, CD40, ABO, SREBF1, CXCL10, LLGL2, AKR1B1, SLC8A1, PDE4A, F2, SELPLG, APP, PECAM1, PLG, TNFRSF1B, CR1, FOXP3, TNFRSF4, MMP1, GRK2, TCF4, BCHE, MEF2A, PPBP, ESR2, CD14, PNLIP, EGR1, MTAP, MMP2, SPARC, CHI3L1, KCNN4, PAG1, FGA, NPR2, ADRA2B, CACNB1, F2R, IL18, JUN, GGT1, ENG, TBXAS1, VDR, CALCB, FN1, PDGFD, SLC22A4, PROCR, C5AR1, LCAT, HSD17B10, KITLG, UGT1A1, HMGB1, CD44, NCOR2, KNG1, PIK3CG, PRKG2, VASP, HTR2C, CST3, SELP, FADS1, TIMP2, PTGIS, APOD, ANGPT4, AHR, PRSS21, CD40LG, LRP6, SERPINE1, PRKCH, LIPF, RPL7, AIRE, TYMS, NR1H3, ADRA1D, ADAMTSL1, LRSAM1, ADRB3, CYP19A1, GATA2, AASDHPPT, NID1, FCGR2A, INSR, ADRA2A, MRAS, NOS1AP, NPPB, LMNA, TIMP3, COL1A1, GCH1, ATF2, MFN2, CXCL16, PARP2, GSTP1, CCN2, JAK2, CD96, IL23A, RAC3, PDE4D, CFH, FCGR3B, GCG, CCR2, MMP7, NR4A1, GJA4, CDH2, CALCA, SRC, ADAMTS1, CCL5, ALPL, NFE2L2, NPR3, ADRA1B, LTB, MMP9, UCN, FCGR1A, AGT, BTG3, CYBB, GHSR, ICAM1, NFKB1, KLK1, AGA, GSTA2, CACNA1B, GSTA1, ADRA1A, FGB, PLA2R1, NGF, CYCS, CYP2C8, CYP1A2, MIF, TLR9, EDN2, HTR1A, ALPG, PSMA1, XRCC3, COL8A1, LDHA, HSPD1, REL, THPO, HSPA4, HIF1A, MMP8, ANKRD1, ADA, CXCL12, CSF2, MPI, LILRB1, LCT, SGMS1, CASQ2, COL1A2, FGF4, SFTPD, CCL26, ACAD8, ANGPTL4, LDHB, FGFR1, HNF1A, HLA-B, SMAD1, FER, CACNB4, GCLC, GNB3, INSIG1, MYB, CBS, TFDP1, UCN2, ELL, RYR3, IL4, ABCG5, PIK3CB, SH2B3, PTPN11, CSF1, APOA5, ABCC3, ARG2, PLIN1, CLCF1, ALOX12, MTHFD1L, CACNB2, CLU, CNR1, CDH15, ERCC8, PCLO, IFNB1, COX8A, HSPA2, TNFSF4, LGALS3, PARK7, BCL2, PRKAA2, VAMP8, ASIC1, XRCC1, PCSK9, HTR2A, CCS, LIPG, TNF, AKT3, PPIA, HSD11B2, SCNN1G, CYP24A1, SUMO4, CYP7A1, SCN5A, CFI, SGPP1, CTSD, UTS2, LEPR, ACE, ROCK1, CELSR2, MMP10, TAB3, NPSR1, ACAT1, CHD3, ADAM17, ATP7A, PCNA, SLC9A1, KCNQ1, PLA2G6, ALOX15B, NOS2, CYP4A11, HSF1, MEFV, PON1, TRAF6, CHRNA5, NCR2, AP1G2, CMA1, ITGB3, GNG2, FGFR4, BRCA1, LPL, FUT2, TBXA2R, RPA1, IL1B, TAT, LIPC, CFTR, ALOX5AP, CPAP, ACP1, GP5, SOAT1, ANGPTL1, CYP27A1, WDR35, IL1R2, PPARG, SLC25A4, SCAP, FGG, IRS2, ITPR3, HTN3, P2RY12, APOM, GYS1, CYP3A4, S100A9, TXNIP, PDXP, ELN, IL10, CYSLTR1, WNK1, COX6A2, AMPD1, MOS, S100A12, ATP6AP2, PDE5A, EPHX2, CX3CL1, NR3C1, PLA2G10, GALNT4, APOA2, GNPTAB, FLOT1, ADIPOQ, CACNA1G, CCP110, NR1H4, SERPINA5, SELE, GJA1, APOE, F13A1, CKMT2, TNNT2, SERPINA1, FGF1, CDKN1A, ITGAL, CYP2C19, UCP2, POLR1G, ACTA2, VEGFA, CAPN10, C5, CYP11B2, CAMK1, RBP4, ALOX15, ST6GAL1, SCNN1A, PDGFB, LPA, ZNF331, PROC, OR13G1, ADRB1, IL17F, SCAMP1, NFATC1, KCNMA1, LDLR, KCNJ11, ACTC1, CALCRL, POU2F3, ANXA2, PTPRC, P2RY2, CTNNB1, NAMPT, CABIN1, LRP1, HPD, GP6, CD163, CYP17A1, MTOR, GOSR2, ABCC1, LAMA3, FLT1, LEP, MAPK1, COMT, PTGER2, FABP2, BSG, CYP11B1, AGER, BHMT, CD8A, IGFBP1, AGTR1, HGF, APOA4, APLN, CD93, ANXA5, C3, HPSE, VWF, CA2, TGFB1, NMB, FOXO1, GP1BA, FFAR1, MTRR, IRF5, CACNA1H, CNR2, ATM, ACAT2, ESR1, C3AR1, HTR1B, HSPB7, NCF2, MTX1, CLOCK, PDE1A, ADORA3, HSD11B1, THBS1, BCAR1, HDAC2, F3, SERBP1, TCN2, CACNA2D1, EDNRA, S100B, CHIT1, CX3CR1, IL12B, SETD2, IGF1, CEACAM6, MYO6, CYP26B1, ALOX5, F7, PLA2G1B, VKORC1, NOX1, EDN1, RAMP3, AR, ACYP2, CP, CASR, C4B, MAOA, CACNB3, FOS, ABCG8, FGF23, APOC3, NOX4, PGF, IL17A, WRN, DEFA1, TBCA, PCSK5, MAPK3, KL, CDKN2B, SULT2A1, PTX3, COL13A1, LCN2, KCND2, PLAUR, THBS2, REN, PTGER3, ZFHX3, PAFAH1B1, HTRA2, ELANE, F12, F5, TLR2, POLR1A, HJV, SOD2, MMP14, IFNG, F9, HDAC9, CRP, LTBR, MMP19, CALM1, ECE1, P2RX7, CPB1, CAD, SELENOP, LTBP1, CYP4F2, FTO, IL6R, PSMA6, CHRM2, WWOX, CTF1, XDH, RHOA, EPHA2, TNFRSF11A, CHD1, ITGA11, CCR9, CCL11, IL3, CIITA, CSTF1, TF, TTR, ATP2A2, CXCL8, STAT4, GPT, PTGS2, GUCY1A1, APOB, BRAP, RGS2, VIP, CYC1, APOA1, IL2RA, SHC1, IL6, ITGA2B, ITPKC, TNNI3, MT-ND2, WARS1, VCAN, PDX1, MB, ERCC2, PSMA5, CYP1A1, GRIA1, CREG1, CSF3, MBL2, PAFAH1B3, SLC25A32, PELI1, CYP2E1, INS, PLD3, EGFR, PAK3, ADAMTS13, NOD1, FERMT2, CLUH, CYBA, TP53, SIRPA, BNIP3, HRH3, GSTT1, CD68, HNRNPUL1, SLC6A4, FABP3, ETV3, ABCG1, MPO, TAS2R50, TRAF3IP2, NOD2, IL33, EPHA4, FTL, SMPD1, HRG, SELENBP1, RAPGEF5, CD4, CDH5, MAP1LC3A, TCP1, FABP4, PRNP, WASF1, COX7A1, COL18A1, PAPPA, ALDH2, ARID5B, GSK3B, ITGA2, MSRA, GHRL, MRTFA, EPHX1, ATP1A1, IL2, KCNH2, PLA2G4A, ABCB1, F2RL3, MBTPS1, SEMA4D, CXCR3, TPSAB1, ATP5PF, S100A8, GADD45B, GAS6, GLO1, APCS, ANXA1, IL12A, EDN3, SLC22A3, BRCA2, SREBF2, HBA1, CD28, F10, TNNC2, CXCL2, HMOX1, ARFGAP3, MMP20, CCL22, TNFSF10, CD99, SLC12A4, MTTP, ALMS1, GPD1L, TYMP, CXCL5, TNFRSF11B, MMP12, BDKRB2, IL1RN, PGAM1, THBS4, CCL2, THBD, CDKN1C, PDCD1, ESAM, C5AR2, PIK3R1, PLA2G7, SOD1, APOC2, HMGCR, SLC25A20, PLAT, ENPP1, PTH, FLNB, AIMP1, IL1R1, IL13, BAX, ATP12A, PON2, LRP8, CACNA1C, KCND3, ID1, RIGI, CTSS, ATP2B1, ADIPOR2, EGF, SORT1, MTHFR, XRCC4, IGF2R, LIAS, ASIC2, GATA4, HP, ABL1, EPO, ABCA1, DFFB, ZNF202, SOAT2, FGF2, SELL, ZNF627, TFPI, CKB, NPY, ADM, APBB1IP, NPR1, PTEN, ITGAX, GCLM, DPP4, TAC1, IL6ST, CPE, TIMP1, PCSK2, VCAM1, ABCC6, ACE2, BDNF, PPARA, RAMP2, TGFBR2, AGXT, LDHC, TIMP4, ARG1, SCNN1B, KDR, ROS1, NOS1, GPR39, TNNC1, TRPC4, ANPEP, KCNJ1, LBP, F8, TNFAIP3, TLR5, DIO2, CCR5, ICAM2, SERPIND1, TNFSF11, MET, IL1A, LTA, VIM, PLA2G2A, GZMB, NR3C2, SERPINC1, INSIG2, FLAD1, ARCN1, CASP1, MVD, SIRT1, IGF1R, CXCR1, SCNN1D, CETP, MGP

Column: bax077_supp_table_s5.xlsx-Supplementary_Table_S5-In-Cardiome_Integrated_knowledgebase_for_coronary_artery_disease_enabling_translational_research
Caption: on the left side links provided. The genetic information (SNP), protein-protein interactions (Figure 4a, **Supplementary Table S5**)  Click here for additional data file
Genes (974): ADTRP, AOC3, F9, PON2, F11R, ST6GAL1, GPX1, MMP14, CNR1, APP, FABP2, HSD17B10, NAMPT, ACAT1, FASN, PLG, GNPTAB, CXCL8, ROCK1, DFFB, FER, NR4A2, PTGER3, SCNN1G, DNASE1, MRTFA, PLA2G10, CACNA1G, LTB, C3AR1, GSTT1, KCND3, AQP5, ITGAX, BDNF, MMP8, CCL5, ALOX15, TBXAS1, GNG2, ZNF331, IL17F, IFI27, THBD, GATA2, C5AR1, CHRNA5, PSMA1, APOH, CYP17A1, SLC8A1, GP5, KCNA1, P2RY2, XDH, PRKG2, REG3A, PAPPA, NOS1, CCHCR1, SLC12A1, TTR, ADRA1A, HIF1A, ACTA2, CSF2, HJV, JPH3, SLC25A20, GCLM, SUMO4, CCL11, CD8A, PTGER2, SORT1, TAB3, ANXA1, HSPA2, PDE4A, MYO6, CACNA1D, DHX40, UCN2, CXCR1, FGFR1, EDNRA, IL3, TNFSF11, KCNJ5, IL4, ANKRD1, AASDHPPT, PTPRC, EDN1, NOX4, CDH2, NGF, PPARD, VASP, IL1R1, PCDH15, GSK3B, ZNF202, MAOA, NPPA, GPR39, GSTM1, CHD3, ADRA2A, FCGR3B, PDE10A, KCNN4, PDCD1, SETD2, RBP4, THPO, XRCC3, CR1, KIT, F3, VEGFA, PTPN22, IGF1, CACNA1B, ESR1, POU2F3, COL1A1, MTOR, APOC2, ADRB2, NR4A1, PCSK2, ATF2, CMA1, PARK7, BTG3, ALDH2, CPAP, F13A1, CBS, HDAC2, GCKR, ADAMTS13, CELSR2, DDAH2, TP53, NPR2, GTF3A, MVD, RAMP3, LAD1, CA2, SEMA4D, ALOX12, S100A9, DDX53, CHD1, SLC9A1, PROC, LILRB1, SCAP, RETN, UTS2, IL33R, TIMP1, FFAR1, CACNA1I, VIM, VGF, ACYP2, CFH, ALOX5AP, CACNA2D3, RAMP2, AGT, SMPD1, IFNG, ID1, XRCC1, ATP7A, IL1RN, CYP24A1, CACNA1S, CCN2, S100A12, ADRA1D, TGFB1, DEFA1B, ROS1, PAWR, TXNIP, GSTP1, LLGL2, AQP9, FGG, ABCC1, LAMA3, ITIH3, CASQ2, F2, PIK3R1, GLO1, TGFB2, VIP, AGA, SCN1B, CYP7A1, PTPRD, CIITA, TNNC1, CSE1L, COMT, PROCR, SOAT2, LEP, TNFSF10, FGB, APOA1, LRSAM1, HPD, INS, COX8A, PTGS2, PER1, EPHA4, CRIP1, LGALS2, POLR1G, IL12B, THBS2, TRPC4, F8, PLTP, LRPAP1, ALOX15B, CLSTN1, CYP2J2, PTX3, PPBP, SGMS1, PCNA, CASR, CDH15, SERPINA1, AGTR2, LMNA, CCL22, ATP2B1, DPP4, TBCA, OPCML, MYC, THBS1, TAC1, PAFAH1B3, NOVA2, CACNA1A, IGFBP1, TLR5, PDE1A, INSIG1, APOM, ERCC2, NR1H3, TGFBR2, ASIC2, FCGR2A, CYP27A1, AMPD1, GOLT1B, ITPRID2, SGPP1, CETP, SLC22A3, BRAP, CTSD, HDAC9, ESAM, LAMP2, RPL7, LIPG, CDKN2A, GJA1, ELN, EMD, SMR3A, HTRA2, KCNJ11, FADS1, MB, F10, OR13G1, MLXIPL, CDKN1C, EDN3, UCN, IGF1R, TIMP4, PHACTR1, ACVRL1, STAT3, APOA4, CDKN1A, MSR1, CYP2D6, HSF1, GCK, CYP2C9, HBA1, LDHB, CXCL10, SULT1A1, SEMA3F, BSG, SERPIND1, IGF2R, HFE, TIMP2, NFKB1, RHOA, HTR1B, MAPK1, CFHR3, S100B, ADIPOR1, TNFRSF1B, SELENBP1, PRTN3, ALPL, SCARB1, COX6A2, TRO, HLA-DRB1, SIRT1, MPI, FTL, PLA2R1, ALOX5, ITGAL, ARFGAP3, OPTC, SMAD1, CTSS, PECAM1, CACNA1F, BNIP3, INSIG2, PSMA5, CASP10, KLF2, PIK3CB, PNLIP, TTC32, USF1, SERPINE1, PLAT, CTNNB1, HBA2, C5AR2, CYP1A2, SFTPD, PARP1, ANGPT4, CSF3, APOB, CACNA1C, GADD45B, HPSE, FABP4, PAG1, ERGIC2, KITLG, SLC2A4, PROM1, HSD11B1, ADAM8, CHRM2, CAPN10, ANGPTL4, SPARC, PCSK5, IL17A, TRAF3IP2, PLA2G4A, MEF2A, CDH5, CLEC16A, NPR1, CD99, NFATC1, BFAR, TRIB1, PTPN9, TCF21, POSTN, IL1A, IL1R2, HSPB7, OAZ1, NPR3, RPA1, HSPA1A, MOK, WRN, GCH1, KNG1, GZMB, TLR4, MT-ND2, CACNG1, NOS1AP, DRD1, KLK1, SREBF2, BCAR1, CHD6, CHD2, FLAD1, APOA5, CHIT1, THBS4, PLA2G2A, CX3CR1, HEBP2, SDC4, TIMP3, ARFGAP1, NOX1, EDN2, P2RY12, ALPG, BAX, SCN5A, PPIA, CAD, IL6R, LCT, GCG, LTA4H, NOS2, AGXT, ADIPOR2, CABIN1, DIO2, MTRR, FERMT2, TRAF6, KLF14, STAT4, LDLR, CKM, LTBP1, CD14, HMGCR, TSSK2, CKB, ENG, PSMA6, PDGFD, MBL2, CXCL16, TNC, ADA, CCL2, ADRA2B, ATM, JUN, FCGR1A, IRF5, PDE5A, SCNN1A, EGFR, ABCB1, IL10, IL2, SOD1, CX3CL1, PLAUR, PELI1, APOC4, CHI3L1, ACE2, HSPA4, ANPEP, LCN2, ICAM2, TPSAB1, REL, CYP3A4, CACNA2D2, CD96, CXCR2, GSTA2, GHSR, ARCN1, ATP1A1, NID1, MMP2, ITIH4, CKMT2, LDHA, BDKRB2, ARG1, CD68, TNNT2, BRCA2, IL1B, RAC3, GAS6, POLR1A, F5, F7, LGALS3, CNDP1, CD4, TGFBR1, ATP12A, MFN2, SULT2A1, ARG2, TNFRSF4, NPY, CYP1A1, EPHX2, ABCA1, TF, GPT, ACAD8, SRD5A1, PDE4D, AHSG, PIK3CG, ESR2, PARP2, RGS2, FN1, AGER, ADAM33, PGF, ZNF627, COX7A1, FGFR4, IL6, CYP4A11, HSD11B2, AP1G2, EGR1, CASP4, MMP9, INSR, CAMK1, LIAS, PGR, SELENOS, CA4, ABCG1, AREG, GP6, ETV3, CLOCK, FADS2, SERPINA5, GRIA1, NR1H4, CD36, JAK2, EPHX1, LBP, ILF3, ATP6AP2, PDX1, MTAP, BCL2, ZFHX3, MMP3, MYB, LEPR, PPARGC1A, CARTPT, FLNB, PON1, CXCR4, LRP8, ADM, CALCA, TNFAIP1, LIPC, BHMT, APC, HP, APOA2, LRP6, ARL15, UCP2, CD40LG, SLC25A4, CEACAM6, PDGFB, JCAD, SREBF1, FOS, HTR2C, APOC1, MIA3, ITGB2, IL16, CYP19A1, AKT3, TAS2R50, ADAMTSL1, NPC1L1, CLCF1, CACNB3, ITPKC, SCAMP1, CRP, F2R, KCND2, PLIN1, CYP2C8, VWF, PAK3, CP, PALLD, GNB3, TCP1, IL13, BCL11B, CLU, NCR2, LPL, APCS, CTF1, TNFRSF11B, NMB, FGF4, PLA2G6, TCN2, CLUH, ADIPOQ, COL18A1, MTX1, IL5, WWOX, XRCC4, ABL1, NPEPPS, CCR5, REN, KCNH2, ITGA2, SCNN1D, TFPI, MET, ENPP1, CALM1, CD86, COL8A1, NCOR2, ITGB3, HTR1A, GSTA1, FABP3, APLNR, FOXO1, PDE1B, SOD2, C3, TYMP, IRS2, CDKN2B, CCP110, PLA2G7, SHC1, NCF2, PRNP, COL13A1, GGT5, SELE, TNFRSF1A, CYBB, CSF1, LDHC, RAPGEF5, GUCY1A2, NBAS, GATA4, CYC1, ABCC3, SELENOP, FOXP3, GDF15, NFE2L2, CYSLTR1, URB1, MEFV, CD93, VCAM1, SELPLG, VDR, PLEKHA2, CFI, LIPF, CHM, EDRF1, SH2B3, SIRPA, GOSR2, MIF, COL1A2, IGFBP3, IRS1, SOAT1, EPO, SERBP1, SELP, CACNA1H, FGF2, NOS3, CACNA2D1, MMP19, ANGPTL1, FGF1, CYP26B1, CCR2, NOD1, ABCG8, PRSS21, CALCRL, TNFRSF11A, ATP5PF, NOD2, SLC12A4, PLXNA2, FTO, HMOX1, SLC22A4, BCHE, F12, HNRNPUL1, C4B, PTEN, VKORC1, EDNRB, CYP4F2, MTTP, CCL26, FUT3, IL33, TNFAIP3, HSPD1, GALNT4, CST3, AIMP1, PGAM1, PRKAA2, KCNJ1, SPP1, ITPR3, CPB2, BCL2A1, TFDP1, MTHFD1L, CACNB2, MOS, GLIS1, TLR9, GYS1, PLA2G1B, KDR, CYCS, PTGIS, TAT, ZPR1, RGS1, REM1, PTGS1, MGP, MMP10, CPE, HRG, PLAU, SAA1, PRKCH, AIRE, LPA, ABCG5, ELANE, PCSK9, UGT1A8, CASP1, GCLC, CCR9, ZNF385B, ABCC6, ADRA1B, CYP11B2, ADRB1, CACNB1, VAMP8, ADD1, FGA, ERCC8, PLD3, GPD1L, NRG1, WDR12, MBTPS1, TNF, FUT2, AHR, GHRL, WASF1, EGF, ATP7B, S100A8, APOE, SHBG, PCLO, CREG1, CXCL2, NR3C1, SCNN1B, GRK2, WDR35, GUCY1A1, TNFSF4, SLC6A4, PTH, SDK1, RYR3, APLN, MTR, TBXA2R, NFKBIL1, PPARA, KCNE1, ALMS1, TCF4, HNF1A, MVP, ACE, SGSM2, CD163, CCS, CD28, SRC, LSAMP, CD44, GP1BA, ACTC1, NPPB, AGTR1, CXCL5, IL23A, PTPN11, F2RL3, VLDLR, CXCL12, ICAM1, SMTN, CHGA, CNR2, LRP1, HMGB1, CALCB, ASIC1, MRAS, TLR2, PRORP, IL6ST, CACNB4, IL2RA, CYP2E1, CYP2C19, MTHFR, WARS1, TNNI3, FLT1, EPHA2, SEMG1, SOD3, SERPINC1, ADRA2C, TMEM121, VCAN, ECE1, NECTIN2, LTBR, CYBA, COG2, FGF23, FLOT1, HGF, AR, MMP1, STK32B, PSAP, ADAM17, KLF5, CFTR, LTA, WNK1, TNNC2, HTN3, CKMT1A, CYP11B1, ITGA11, ADRB3, HRH3, HLA-B, SELL, OLR1, ANXA2, CDH13, KCNQ1, NPPC, ARID5B, CSTF1, RIGI, MMP7, CXCR3, GJA4, APOD, ATP2A2, PAFAH1B1, GGT1, MPO, APOC3, LCAT, CD40, SERPINB2, APBB1IP, ITGA2B, BRCA1, PPARG, BGLAP, MAP1LC3A, NPSR1, HTR2A, TYMS, ACP1, TNNT1, SLC12A3, MAPK3, NR3C2, NES, KCTD1, P2RX7, HSPB1, NUCB2, MSRA, CSMD2, CA1, EFCAB11, KCNMA1, TNNI2, STK38, ANXA5, MT-CO2, CD34, IL18, IL12A, KIF6, PDXP, KL, ELL, ADAMTS1, PROS1, BTN2A1, C5, ACAT2, AKR1B1, IFNB1

Column: bax077_supp_table_s4.xlsx-Supplementary_Table_S4-In-Cardiome_Integrated_knowledgebase_for_coronary_artery_disease_enabling_translational_research
Caption: targets were collected manually using DrugBank database and further classified into individual therapy class (**Supplementary Table S4**)  Click here for additional data file
Genes (305): DRD1, RAC3, KCNE1, TNNI2, CACNB2, GATA2, PDE4A, F9, MBTPS1, CXCL10, F2, GNG2, ADAMTS1, PLAUR, VIP, NR1H3, EGR1, ADRB3, NOS2, HP, VCAN, IGFBP3, CACNA1A, MMP14, NOS3, CYP11B2, ACE2, CASP1, CACNB4, VEGFA, CYP26B1, TRAF6, PRTN3, MAP1LC3A, SIRT1, APOA1, ILF3, SOAT1, NPR2, PTPN11, CXCR2, BCL11B, CCL11, COL1A2, ERCC2, STK38, GRK2, REM1, SETD2, MMP9, MTHFR, NFE2L2, LDHA, ADRA1B, FLAD1, CACNA1H, MAPK1, PER1, MVD, F11R, SLC12A4, JAK2, ADA, INSR, HSPD1, COMT, NFATC1, KCNN4, SPARC, CACNA2D1, SMAD1, PDE10A, CCP110, AGTR1, NID1, GP5, ICAM2, F13A1, CA2, CD4, THBD, HDAC9, NPY, LAMP2, ASIC2, ATP2B1, HSPA4, CIITA, KCNJ11, MMP2, PPARG, CFTR, PRKAA2, SHC1, NCOR2, PGR, ELANE, PROC, SERPINC1, BDKRB2, TCP1, THBS2, JUN, THBS1, ITGB2, TRO, ITGAX, SERPINA5, PTGER3, CDKN1A, ACE, REL, ADRB2, NFKB1, TP53, ESR2, HSPA1A, ITGAL, RHOA, NPPA, KCNQ1, KCNJ5, AGTR2, CABIN1, NR3C2, TNFRSF1A, CAMK1, SELP, SLC9A1, ARID5B, LCN2, LTA4H, ADRA2A, CHD3, SCNN1A, PROS1, CYP11B1, HTR2C, F8, COL18A1, SERPINE1, ADD1, SERPINB2, IL6ST, KCNH2, CACNA1G, ASIC1, HDAC2, IL13, PTGS1, KNG1, PPARD, CD14, DPP4, SCNN1B, FOXO1, TIMP3, HTR1A, PARP1, ESR1, NPR1, AIRE, LGALS3, CALM1, TAC1, AGT, INSIG2, WDR12, CACNB1, TFPI, NPR3, PDGFB, SREBF1, PDE5A, MMP10, CDKN2A, GCG, PRKCH, MTR, IL16, GJA1, CCN2, NPPC, PLG, TNNT2, TNNC1, KDR, ATP2A2, CXCR4, BRCA1, HGF, FLT1, TIMP2, COL1A1, TCF4, HMGB1, PTGS2, CD44, TNC, CXCL5, STAT4, AR, PDE1A, MOK, ICAM1, SELPLG, SELE, TIMP1, FN1, HMGCR, FER, PTEN, ITGA2B, SELL, ATM, AHR, P2RY12, SPP1, FGA, SLC25A4, PARK7, ALOX15B, ATP1A1, PGF, CTNNB1, DDX53, EGFR, VDR, SCNN1G, PTGIS, TIMP4, INSIG1, KCNMA1, ADRA1A, PPARGC1A, CACNA1C, SRC, BCL2, IL1B, CXCL8, BHMT, STAT3, TGFB1, IRS1, AREG, F3, SCN5A, CXCL12, TNNC2, NR3C1, CCL5, ABL1, SEMA3F, HTR1B, NOS1, GSK3B, ATF2, SELENBP1, KLF5, CCL22, ADRA1D, HIF1A, CXCL2, MTHFD1L, PPIA, NR4A1, NPPB, SMPD1, ADRB1, F2R, GHRL, F7, TNNT1, FOS, SCNN1D, GUCY1A2, HSPB1, CACNB3, ACTA2, FOXP3, RGS2, CACNA1B, GP1BA, CPB2, SERPIND1, CYP17A1, F10, FGB, CXCR1, F12, MAPK3, PLAT, MYC, F2RL3, VIM, GATA4, IGF2R, MMP7, APC, FGFR1, PLAU, TNNI3, VCAM1, KCNJ1, APOH

Column: bax077_supp_table_s3.xlsx-Supplementary_Table_S3-Title
Caption: among them which contained 995 unique genes obtained by text mining tools (Figure 1, **Supplementary Table S3**)  Click here for additional data file
Genes (245): MYG1, KIT, PER1, FABP4, APLN, DPP4, LDLR, MGP, PELI1, IL2, CPAP, CXCL12, HMOX1, WASF1, LIPC, ATP7A, ESR2, CD68, VIM, IL1B, LTA, APOE, GATA4, PAK3, TNNT2, FGFR4, CARTPT, RAC3, EGF, PLAT, NR3C1, IL10, IL6R, MEFV, IL2RA, F11R, CSF1, MMP2, ANXA2, PSTPIP1, ACE2, PLTP, CCL5, MET, APOC3, GSTT1, TLR2, VCAN, MMP20, PON3, CD28, ROCK1, INSR, ADRB1, IL12A, GSTA2, PTX3, GZMB, TF, APOA2, PCNA, MMP9, TNF, CD34, SHBG, OLR1, CRP, BDNF, MMP14, ABCG5, NUCB2, NPSR1, APOB, CBS, ETV3, ICAM1, CNR2, PPIA, JUN, SAA1, TFPI, IGFBP3, IL4, VWF, TIMP2, IL18, IFI27, ADRB2, CALCA, TIMP1, COG2, MTOR, NR3C2, CD44, S100B, GP6, ATL1, GSTM1, PPARD, GPX1, APOA4, GNPTAB, MIF, AMPD1, AIMP1, KLK1, NOS3, LAD1, ENPP1, IFNG, ELL, CXCL8, PDE4A, ALDH2, IL6, LEPR, PTPRC, FGF2, TGFB1, CXCR3, IRS1, TCF4, CD86, CD36, MYC, STAT3, CXCR4, CD4, AHSG, LEP, RPS27A, CRIP1, NPY, LCAT, APOH, CFHR3, CCL11, ABCA1, TNNI3, CNR1, EDNRB, JPH3, PARP2, CCR2, NPR2, SOAT2, PCSK9, FOS, ITPKC, EPO, CCL2, MMP7, CSF3, GSK3B, APOA5, CYCS, FOXP3, THPO, CASP4, VEGFA, DDX53, P2RY12, MRS2, EMD, AGTR2, HSPD1, MPO, CASP1, SCRIB, SERPINE1, APOA1, MMP3, CLSTN1, GHRL, PROM1, ARG1, ACAT1, DDAH2, LIPE, ACTC1, NFKB1, NOS2, MCAT, IGF2R, KNG1, TAB3, PF4, NOS1, RETN, FGF1, PON2, CETP, ABCG8, AGTR1, HSPB1, ACE, PPARA, FGF23, APOC1, NRG1, F2, ABCG1, CCR5, GOLT1B, PPARG, HIF1A, PECAM1, GGT1, ELN, ACAD8, IL13, MEF2A, EDNRA, ESR1, INS, XDH, VCAM1, PGAM1, DHX40, VASP, FN1, MTRR, MBL2, NAMPT, ANXA5, UTS2, CCN2, PPBP, EDN1, CLCF1, CD8A, CD40LG, MMP1, PDE5A, PON1, GP1BA, IL17A, LDHC, HSPA8, DFFB, CSF2, LCN2, HMGB1, JAK2, PGF

Column: bax077_supp_table_s3.xlsx-Supplementary_Table_S3-In-Cardiome_Integrated_knowledgebase_for_coronary_artery_disease_enabling_translational_research
Caption: among them which contained 995 unique genes obtained by text mining tools (Figure 1, **Supplementary Table S3**)  Click here for additional data file
Genes (164): PON1, MPI, MBL2, EDRF1, ICAM1, ACADS, MMP7, ENPEP, PDE4D, PCLO, ICAM2, HNF1A, AHR, NR3C2, NOS1AP, MVP, MEF2A, GUCY1A1, BFAR, PGF, MOK, CETP, ASPG, CSMD2, ALOX5, MTOR, IGF2R, IL18, HPSE, LIPG, PCSK9, SDS, APOE, CD34, CXCL12, CCS, TIMP3, PLAT, CHD2, HIF1A, ST6GAL1, STK38, STAT3, FGFR1, TET1, F2, XDH, CD68, CPB2, CDKN2B, TIMP1, TGFB1, TFPI, PTPRC, LTB, MMP1, ANXA1, MMP9, LCAT, SHBG, NID1, CNR1, APOA1, VEGFA, CCR2, SIRPA, MTRR, IL17A, XRCC4, LCN2, NR4A1, IL27, P2RY12, CD44, EDN3, REG3A, IL3, AIRE, CCL2, CHD3, IL1B, MET, VCAM1, MPG, CDKN2A, ITGB2, HFE, LPL, SERPINE1, FER, ACYP2, MYO6, ADD1, RGS1, MMP10, FGF1, TIMP2, NOVA2, GATA2, CELSR2, PPARA, BTNL2, MTHFR, CD40LG, HJV, MMP8, RAE1, ABL1, IL6R, LTA, ATP2B1, AP1G2, CD14, POLR1G, CPB1, NMB, AGTR1, FLNB, SMR3A, MMP2, CXCL8, NCF2, ECE1, HTRA2, EDN2, WDR12, IL6, GRIA1, PECAM1, CHD1, ABCA1, SERPINA5, GPR39, TLR2, TLR4, ALMS1, CXCL2, SLC25A32, MMP3, EDN1, KCTD1, TCF21, INS, KITLG, SH2B3, APOA2, CXADR, SULT2A1, NBAS, PON2, ABO, MPO, CRP, CD86, WDR35, IFNG, ARCN1, EPHA4, PTPRD, PON3, TBCA, IL10, PCYT1A, CD4

Column: bax077_supp_table_s3.xlsx-Supplementary_Table_S3-Unnamed_2
Caption: among them which contained 995 unique genes obtained by text mining tools (Figure 1, **Supplementary Table S3**)  Click here for additional data file
Genes (115): MTX1, CTF1, CETP, NOX1, IL18, LPA, EMD, SELE, VASP, FGA, MMP9, ALPG, ATF2, SCARB1, REN, VWF, C5AR2, ALPL, ACTA2, FABP3, NOS3, TNFSF12, CD4, TNNI2, APOA1, HP, TGFBR2, KIT, MGP, FABP2, IL6, CCL2, CD44, IGF1, SERPINC1, SORBS3, CHD1, NOX4, PLIN1, MAPK3, APOD, CDKN1A, SERPINA5, CXCR4, REM1, CYBB, MPO, RETN, CD34, ACE, PSEN1, TGFB1, FGF23, CSF2, NPPB, CST3, CCN2, CKMT1B, CXCL8, VCAM1, PECAM1, FABP4, HEBP2, CD36, F2, RAB3IL1, IL33, PI3, TNNT1, CYBA, VIP, SETD2, ITPRID2, MMP3, RAPGEF5, LPL, ITIH4, ACTC1, IL10, P2RY12, ICAM1, GHSR, MET, TIMP1, VEGFA, KCNN4, CHD6, F3, LBP, APLNR, IFI27, APLN, NPY, MOS, USF1, STAT3, JUN, SERPINE1, KITLG, LDLR, SMAD1, HMGCR, CYCS, VGF, TFPI, SIRPA, ABCA1, NGF, ATP2A2, CRP, BTG3, LEP, PPARG, ID1, ITGB3

Column: bax077_supp_table_s3.xlsx-Supplementary_Table_S3-Unnamed_3
Caption: among them which contained 995 unique genes obtained by text mining tools (Figure 1, **Supplementary Table S3**)  Click here for additional data file
Genes (53): OLR1, IL6, FABP3, HIF1A, CD40LG, KCND2, APP, KCNE1, ANPEP, KCNJ5, APOB, COX6A2, KCND3, PLAT, VCAM1, ARG1, COX7A1, KCNH2, APOA1, CKMT2, IL10, P2RY12, PTH, CTSD, ACE2, GJA1, SLC25A4, CYP2C19, VASP, LDHB, HSD17B10, APOC3, CALCB, CXCL8, CRP, MMP19, ATP7B, CCL2, VLDLR, COX8A, ATP7A, SCN1B, CAMK1, SERPINE1, NPPB, TNNT2, CKMT1A, HDAC9, CKB, CACNA1C, MB, CALCA, PARK7

Column: bax077_supp_table_s3.xlsx-Supplementary_Table_S3-Unnamed_4
Caption: among them which contained 995 unique genes obtained by text mining tools (Figure 1, **Supplementary Table S3**)  Click here for additional data file
Genes (137): ACE2, HIF1A, JUN, CACNA1D, GUCY1A2, CACNA2D2, HSD17B10, CACNA1C, MMP9, CACNA1G, APP, ADA, SMPD1, FABP3, CACNA2D3, ATP7A, SCN9A, TNNC2, VKORC1, CACNA1F, CACNG1, ADRB1, CACNA1A, NPR3, PDE10A, CYP17A1, PDE1A, CALM1, SLC9A1, NR3C1, AR, ADRA1A, CKM, PPARG, CACNB1, AGTR1, CKB, NPC1L1, PTGS1, ADRB2, P4HA1, PGR, HDAC9, PLAU, ATP7B, HTR1A, SRD5A1, CACNB4, ITGB2, CKMT2, SERPINC1, ADRA1D, CA4, SCNN1G, SLC12A4, CACNA1B, P2RY12, CKMT1A, SRD5A2, KCND3, MMP19, HTR1B, ATP1A1, KCNE1, MTHFR, NPR2, LDHB, HDAC2, VCAM1, CFTR, CA1, AOC1, ADRA1B, SLC6A4, CACNB2, PDE4A, COX7A1, NOS3, ADRA2A, SOAT1, KCNJ11, SCNN1A, CACNA2D1, KCND2, PARK7, KCNQ1, CALCB, AOC3, GJA1, KCNJ1, COX6A2, CA2, ADRB3, ASIC1, NPR1, SHBG, ACE, LTA4H, SLC12A3, SLC25A4, SLC12A1, SCNN1D, CTSD, SELE, CCL2, CALCA, VEGFA, MMP2, F10, PDE1B, SELP, COX8A, TNNC1, ADRA2B, AHR, KCNH2, SCN1B, CACNA1I, DPP4, F2, NDUFC2, NR3C2, HMGCR, PDE5A, ITGAL, CACNA1H, CYP11B2, CACNA1S, ASIC2, ADRA2C, SCNN1B, KCNJ5, CACNB3, ANPEP, NPPB, SCN5A, NOS2

Column: bax077_supp_table_s3.xlsx-Supplementary_Table_S3-Unnamed_5
Caption: among them which contained 995 unique genes obtained by text mining tools (Figure 1, **Supplementary Table S3**)  Click here for additional data file
Genes (385): PAWR, HRG, KLF2, WNK1, LAMP2, IGF1, CXCR2, TLR2, CCR5, OLR1, SGMS1, GP5, GHRL, PDCD1, CXCL5, CCN6, GP1BA, TGFB1, TIMP3, GDF15, DHX40, MMP3, ESR2, IL23A, MMP7, TNNI3, COMT, ESR1, FUT3, SCRIB, MYB, SERPINB2, NAMPT, HSF1, SELENOP, HDAC9, TRIB1, TRPC4, IL17A, APOC4, MMP12, TTC32, HFE, IFNG, CCL22, EDN1, SMTN, BAX, ERCC2, GSK3B, FAS, NFKB1, ALDH2, MMP9, WDR35, IL10, SERPINE1, RAMP3, SFTPD, JCAD, HSPA8, ABCC3, NRG1, ENPP1, CLU, THBS4, CETP, PLTP, NOS3, MT-CO2, FN1, DDAH2, PPARG, SDC4, FADS2, PECAM1, CSTF1, KLF5, APC, BRAP, CBS, APOC2, PRTN3, PTEN, IFNB1, VAMP8, ILF3, MIA3, ZFHX3, VCAM1, CASQ2, LPA, LRP6, DEFA1, IL5, XRCC1, SCN5A, LDLR, PDGFD, SULT1A1, NR4A2, LEP, ADTRP, ADRB1, TRAF6, ADD1, APOA1, ATM, LBP, PALLD, IRS1, PON3, LMNA, KIF6, ITIH3, CD14, PIMREG, GP6, HIF1A, FLOT1, LIAS, MIF, IL1R2, ADAM8, PON1, MMP1, ROS1, TFDP1, MBL2, BNIP3, PROCR, S100B, PLD3, TFPI, LTBP1, IGF1R, ICAM1, PROS1, SUMO4, HSPB7, CCR2, APOA2, PDX1, HGF, PLAUR, APLN, TGFB2, FOXP3, FOXO1, CCP110, B3GALT4, IL16, OPCML, TXNIP, CRP, LIPC, ADRB3, NOS1, PDGFB, P2RY12, RGS2, FADS1, CREG1, FTO, MTRR, BRCA1, KCNQ1, SELENOS, TIMP1, LIPG, APOA5, UCN, SGPP1, NOD1, GCH1, WWOX, TADA2B, IL12B, RHOA, MRTFA, THRB, PTGIS, TBXAS1, VWF, EGFR, FGF4, AKT3, NPR2, AGTR1, GRIA1, LRP8, TIMP2, RYR3, TF, ABCG1, ZPR1, TNF, GOSR2, VEGFA, APOH, BCAR1, RETN, CNR1, CSMD2, RAMP2, ACE, BHMT, ATP5PF, APOE, ADA, SOAT1, UTS2, CCL26, REL, ACAT1, CXCL12, AQP5, ATP6AP2, ITPR3, IRF5, CXCL8, ACYP2, UCN2, CD40LG, SLC25A6, NR1H4, APOC1, CMA1, AQP9, FGFR4, SAA1, MEF2A, DRD1, GSTM1, LAMA3, CXCR4, VLDLR, CALCA, SGSM2, IRS2, CD93, CD36, CCR9, NR3C1, AGTR2, APOB, PAFAH1B1, ACTA1, LRP1, CLOCK, FABP2, IL1A, FUT2, CASR, AP1G2, GCKR, TLR5, ECE1, GPX1, CNDP1, GYS1, BRCA2, CD44, NOS1AP, C5AR2, P2RX7, PPARA, PLAT, TRAF3IP2, PON2, ACE2, LTA, IL4, ADRB2, KLF14, AHSG, PARP1, GSTP1, PCSK9, XPNPEP1, CCL2, FCGR1A, FABP4, VDR, MTAP, BCL2, SHBG, MSRA, RIGI, UCP2, EGR1, ABCD2, CR1, APOM, APOD, TNNT2, IL17F, POSTN, LSAMP, GAS6, GATA2, PPARD, ANXA2, TAS2R50, TIMP4, SHC1, GSTT1, TP53, HMOX1, IL1B, F13A1, SRC, NOD2, TLR9, NR3C2, LCAT, TLR4, CCL11, HSPB1, SCAP, IL18, USF1, SCN2A, SELL, STAT4, PLIN1, PTX3, P2RY2, CCN2, SH2B3, CXCR1, APOC3, BTNL2, SDK1, HMGB1, ACTC1, WRN, SERPINA1, NOS2, COL4A5, CASP1, AMPD1, RPA1, MFN2, GSTA1, ABCA1, ARMS2, PDE4D, APOA4, THBS2, ARL15, PCSK2, NPY, GLIS1, CIITA, BDNF, ABCG8, CHIT1, KCTD1, EPHA2, PROC, IL6R, MMP2, C3AR1, MMP8, HNF1A, GHSR, NECTIN2, MGP, EDNRA, DPP4, NR1H3, IGFBP3, FGF2, IL6, IL1R1, CCL5, OAZ1, TPO, AREG, XRCC3, GPD1L, GSX1, ANXA5, PCSK5
